Paper: PMC5961109
Gene lists read by software from the paper's tables and supplementary files (Rummagene). Names were converted to human gene symbols, whatever the organism studied; row order is not kept.

Column: gky139.nxml--Cluster_ID
Caption: To evaluate the performance of the automatic pipeline, **1**  The clustering results of 10 well-known motif familiesHL1HL3HL4IL3IL5IL6IL8IL9IL13IL21
Genes (7): IL9 IL13 CXCL8 IL21 IL3 IL6 IL5
